Gene lists read by software from the paper's tables and supplementary files (Rummagene). Names were converted to human gene symbols, whatever the organism studied; row order is not kept.

Genes (37): CISH, FAM241A, PUS7L, STXBP4, F5, PHETA2, ROBO4, RUNX3, ZNF436, SLC4A7, ELSPBP1, OPLAH, MUC7, ZNF257, CCR5, RAB12, NLGN3, KRT40, APBA2, CNRIP1, PRH2, GPR135, APOBEC3B, LAX1, IFIH1, CEACAM8, ADAMTS1, VWA2, ITGA4, FCRL1, MATN2, PLAAT1, DLL1, H3C8, TPSAB1, ZNF594, DEPDC1B
Column: 41392_2023_1511_MOESM2_ESM.xlsx-E6b_Regulatory_unit_top_genes-Unnamed_2157
Caption: to various clusters using well-established sets of marker genes (Fig. 3c and Supplementary Data **1**)  Supplementary Data 1

Genes (35): PRB2, AK4, POMT2, PLA2G6, GOLGA8H, MTRFR, TMEM52, TMEM255B, FAM3B, NSUN7, CGREF1, ULK2, GTPBP6, FCRL1, RPH3AL, ADCY9, MROH9, AMPD3, MFSD6L, PLAC9, ANGEL1, PCED1B, GNA14, MYL9, RAD51B, ZNF18, PTPN22, ATP6V1G3, FSIP1, ARSF, OVCA2, RIBC2, MIA, NFASC, SERPINB13
Column: 41392_2023_1511_MOESM2_ESM.xlsx-E6b_Regulatory_unit_top_genes-Unnamed_2158
Caption: to various clusters using well-established sets of marker genes (Fig. 3c and Supplementary Data **1**)  Supplementary Data 1

Genes (35): CDC25A, CD8A, NKIRAS1, ST18, FCGR2B, PI4KA, MAN1B1, ZNF107, ADAMTSL5, MSLN, BICC1, CXCR6, BPIFB2, HLA-DOB, ZNG1A, AEBP2, BTBD8, CGREF1, ERMP1, TXN, SLC4A10, CDK8, MUC7, IGLL5, TMIGD2, ATXN3L, SYNE4, CROT, SNORC, CD6, REEP1, CD5L, SUSD3, ZNF195, ZNF813
Column: 41392_2023_1511_MOESM2_ESM.xlsx-E6b_Regulatory_unit_top_genes-Unnamed_2159
Caption: to various clusters using well-established sets of marker genes (Fig. 3c and Supplementary Data **1**)  Supplementary Data 1

Genes (45): MRE11, KCNB1, CDKN1A, EFS, ARX, PTCD1, MARCKS, SATB2, EGR3, ASCL3, JAG2, PPP1R1A, MS4A6A, CAPN11, TCEAL2, ARMCX4, NPIPA1, ABCA10, DPP9, USP9Y, MCM10, KLK10, C6orf141, PCYT1B, KLRC1, HAUS3, PRSS35, SNCAIP, INHBB, ZNF280C, GAL3ST4, TF, FANCA, CAVIN2, ZNF234, SGO1, TCF19, RND2, ASB9, CENPP, TAF5, FCER1A, SLC16A10, CHML, C1QTNF7
Column: 41392_2023_1511_MOESM2_ESM.xlsx-E6b_Regulatory_unit_top_genes-Unnamed_2160
Caption: to various clusters using well-established sets of marker genes (Fig. 3c and Supplementary Data **1**)  Supplementary Data 1

Genes (40): LGALS4, ZNF205, PAQR6, RGCC, TACC3, KHDC1L, SELENOO, CAMK2B, PPP1R13B, TFE3, FGF13, TTC13, TAF5L, SPATA7, INTS15, CLCN2, TMEM210, MATK, HCAR2, USP38, TRAF1, VEGFA, GARRE1, PPP1R35, DCAF17, ITGB4, H4C3, HILPDA, MIXL1, TCEAL2, EDN2, RGL2, FSTL1, OAS1, GCN1, ESCO1, LGMN, PIK3C2B, MT1G, MTRF1
Column: 41392_2023_1511_MOESM2_ESM.xlsx-E6b_Regulatory_unit_top_genes-Unnamed_2161
Caption: to various clusters using well-established sets of marker genes (Fig. 3c and Supplementary Data **1**)  Supplementary Data 1

Genes (41): DEPP1, GZMK, CDK17, LAG3, MYO1B, FMN1, ACVRL1, RNASE2, CXCR6, IFI44, FASLG, TIGIT, MSS51, MICAL2, RELCH, GNGT1, CYTH3, PPP1R14A, CRTAM, ROM1, PDE4B, PDGFRL, IL19, GZMB, TRPC6, SDE2, GZMA, SLC7A1, OAS2, DGKG, RTBDN, OLIG2, ZFAT, CA10, PDCD1, SCRN1, PTPN7, RAB37, PXK, CSF1R, FIBIN
Column: 41392_2023_1511_MOESM2_ESM.xlsx-E6b_Regulatory_unit_top_genes-Unnamed_2162
Caption: to various clusters using well-established sets of marker genes (Fig. 3c and Supplementary Data **1**)  Supplementary Data 1

Genes (41): MYRIP, LIG4, CHST4, RNF111, ARHGAP10, CD320, SLITRK4, EVPLL, KRT27, FCHSD1, NRDC, USP38, IFNLR1, MGP, MLKL, COL4A6, TRMT2A, BCO1, TMEM74B, TAL1, KCNMB3, C10orf53, HSDL1, MAST3, PRICKLE1, ZNF57, SLC25A17, CCNJL, NANOGNB, DPP4, SPOCK3, ZYG11B, NRG4, RBM10, HCN3, SLC25A20, RGMA, MAN2A2, DDR2, ZNF225, MET
Column: 41392_2023_1511_MOESM2_ESM.xlsx-E6b_Regulatory_unit_top_genes-Unnamed_2163
Caption: to various clusters using well-established sets of marker genes (Fig. 3c and Supplementary Data **1**)  Supplementary Data 1

Genes (38): RND1, MMP28, TRPM2, ZNF318, CTSK, NR0B1, FAM124A, POLR1G, HPDL, DEPDC1, TTC36, SIGLEC14, PCP4L1, IL17A, TAF13, KDELR3, MUC5B, CDK15, PODXL2, MAN2B1, GCN1, ACVR2B, MZB1, DPP4, GZMM, CX3CR1, STAB1, LCK, OSM, CD69, FAM78A, SLC35E2B, POU6F1, CPE, C8A, S100A12, CA3, ZNF669
Column: 41392_2023_1511_MOESM2_ESM.xlsx-E6b_Regulatory_unit_top_genes-Unnamed_2164
Caption: to various clusters using well-established sets of marker genes (Fig. 3c and Supplementary Data **1**)  Supplementary Data 1

Genes (39): PRPF3, ZMYND19, MXRA5, MMP13, CRTAP, ZFP90, ARMH3, EMC1, TGM1, NLGN4Y, ZNF519, SLC4A7, CUEDC2, IL5RA, SYT13, CEP19, GATA1, TMEM100, SCT, SNX33, ZNF335, MRTFA, PPIAL4A, CADPS, RASGRP1, PPY, PCGF3, NOMO3, OR2AT4, RGCC, RARA, HID1, GSN, RPTN, CIB2, SESN3, NMT1, SLC66A1, NCR3
Column: 41392_2023_1511_MOESM2_ESM.xlsx-E6b_Regulatory_unit_top_genes-Unnamed_2165
Caption: to various clusters using well-established sets of marker genes (Fig. 3c and Supplementary Data **1**)  Supplementary Data 1

Genes (35): RAC3, ZNF627, C1orf141, DYRK3, USP9Y, CHIC2, TMEM238, CEP44, ZNF714, CHSY1, SPIDR, MYEF2, PMM1, HGD, DSC3, CNIH3, TRAF3, MPDZ, B4GALT6, NCKAP5, CLDND1, FAM81A, TFCP2, SOX30, FRMD6, CLEC4F, AXL, ST3GAL3, STXBP4, ZNF19, SYCE3, TTC9B, CNTN5, WHRN, SPAG5
Column: 41392_2023_1511_MOESM2_ESM.xlsx-E6b_Regulatory_unit_top_genes-Unnamed_2166
Caption: to various clusters using well-established sets of marker genes (Fig. 3c and Supplementary Data **1**)  Supplementary Data 1

Genes (32): SLC16A6, SACK1A, SFRP2, BUB1, ZNF557, SERPING1, RGSL1, RUBCNL, ASGR1, DCAF16, FGF23, CDHR1, BIRC7, AR, SAMD3, DGKE, ASIC3, PARP15, ACP5, GRN, ZAR1L, COL5A2, CD101, CD300A, COL3A1, HEXB, MSLN, IGSF21, THNSL2, TRPM6, MMP9, LAIR2
Column: 41392_2023_1511_MOESM2_ESM.xlsx-E6b_Regulatory_unit_top_genes-Unnamed_2167
Caption: to various clusters using well-established sets of marker genes (Fig. 3c and Supplementary Data **1**)  Supplementary Data 1

Genes (39): SOSTDC1, SORBS1, MUC2, SRPX, THOC2, ZXDC, KCNK7, ZBED8L, ART3, TAMM41, PCDH9, SCNN1D, DRD4, ZBP1, IKBKG, CCDC150, LGR6, ZNF510, CRELD1, VAPB, KLHDC1, ATF7IP2, KRT86, ZNF865, EXD3, SLAIN2, FCGR2B, PINLYP, HRC, REM1, CHST15, AKR7A3, ACKR3, ZSCAN25, ALDH1L2, NHS, LDB1, CYP1B1, PRSS16
Column: 41392_2023_1511_MOESM2_ESM.xlsx-E6b_Regulatory_unit_top_genes-Unnamed_2168
Caption: to various clusters using well-established sets of marker genes (Fig. 3c and Supplementary Data **1**)  Supplementary Data 1

Genes (33): CNTN1, MCM4, GREM2, ISM1, IL1R2, GRAMD2B, TACR2, KAZALD1, IRAG1, TPM1, EDIL3, CENPH, PRDM10, PIP4P2, MFAP4, PARP15, SRPX, TPM2, MCM6, C4BPB, MYH11, NPC1, ZNF239, MRAS, SLC26A4, SAA4, CD69, CCNE2, NMB, KLRD1, MYL9, MUC7, GCAT
Column: 41392_2023_1511_MOESM2_ESM.xlsx-E6b_Regulatory_unit_top_genes-Unnamed_2169
Caption: to various clusters using well-established sets of marker genes (Fig. 3c and Supplementary Data **1**)  Supplementary Data 1

Genes (38): PRSS16, RAET1G, FABP5, ANKRD61, TMEM150B, NANOG, PTTG1, CLDN11, FAM168A, LRTM3, SMPDL3B, TOE1, SUGCT, ZNF71, BBS1, DNAH1, RHBDL1, SEMA3D, ANXA3, TLL1, NINL, PABPC1L, SRPRB, ZNF195, HARS1, ESRP2, RASL10A, UNC45B, AXDND1, ZNF365, ITPR2, TMEM176A, DHCR7, KRT31, VPS33B, PGM1, ZNF253, CMTM7
Column: 41392_2023_1511_MOESM2_ESM.xlsx-E6b_Regulatory_unit_top_genes-Unnamed_2170
Caption: to various clusters using well-established sets of marker genes (Fig. 3c and Supplementary Data **1**)  Supplementary Data 1

Genes (33): PEX16, CDKN2D, ZDHHC1, UTF1, H2BC26, STK11IP, AZU1, POTEI, WDR44, RANBP3, GUCY1B1, ZNHIT2, WDR25, NUDT11, KCNA1, EDC3, JCHAIN, ZBED8, GPR156, MAEL, PADI2, CCDC122, DCDC2, IL5RA, EXO5, TEKT4, GALM, TRIM6, NELL2, ZNF232, CDC20, MKX, PYCR2
Column: 41392_2023_1511_MOESM2_ESM.xlsx-E6b_Regulatory_unit_top_genes-Unnamed_2171
Caption: to various clusters using well-established sets of marker genes (Fig. 3c and Supplementary Data **1**)  Supplementary Data 1

Genes (34): ESCO2, SOX3, H1-1, MERTK, HMGCS2, RPS17, ADCY4, TLR4, TTLL9, TSNAXIP1, KDR, LDB2, FAM50B, OBSCN, CAPN11, IQSEC2, CTIF, BTBD16, TLR7, NBEAL1, AKR1C1, PLA2G6, MAP1B, LOXL2, TENT5B, C1orf216, TMPRSS2, SYT1, EML6, SIM2, VGLL1, ANXA2R, SERGEF, TIMP4
Column: 41392_2023_1511_MOESM2_ESM.xlsx-E6b_Regulatory_unit_top_genes-Unnamed_2172
Caption: to various clusters using well-established sets of marker genes (Fig. 3c and Supplementary Data **1**)  Supplementary Data 1

Genes (47): NPIPA5, RNF111, OSR1, NBR1, SGSM3, PCNX4, CACNA1A, FREM3, GNG7, EPG5, ZNF736, KMT2B, DHX58, CLCN6, SPATA2L, FOXA2, BICRA, RELCH, ZNF587B, PLCH2, MBD3, SULT1A2, HNRNPLL, BPNT1, NKX6-3, WNK4, TSLIG3B, CYP4V2, P2RY2, HAUS8, RAB33A, TIMM50, KLF16, LYPD1, ALMS1, FAM25A, TTLL6, SLAMF6, PDE5A, ZNF283, MT3, SLC31A2, KIF7, BOC, MRAS, VPS53, HOPX
Column: 41392_2023_1511_MOESM2_ESM.xlsx-E6b_Regulatory_unit_top_genes-Unnamed_2173
Caption: to various clusters using well-established sets of marker genes (Fig. 3c and Supplementary Data **1**)  Supplementary Data 1

Genes (39): CALHM6, CBX3, SLC1A2, MANEA, DNAAF5, EPM2A, CCL23, KMT2D, NOTCH4, ARHGAP4, CSGALNACT1, GSTCD, CDK9, SOWAHD, IL32, C1orf54, LRRC25, INPPL1, PRDM6, PLA1A, SOCS1, CYP4V2, ELN, GP9, TLDC2, CKMT1A, SALL1, UNC80, TMEM184C, POLR1E, KHDC1L, SPOCK1, ZNF503, DIRAS3, MILR1, ITGA8, AKT1S1, PDZRN3, POC1A
Column: 41392_2023_1511_MOESM2_ESM.xlsx-E6b_Regulatory_unit_top_genes-Unnamed_2174
Caption: to various clusters using well-established sets of marker genes (Fig. 3c and Supplementary Data **1**)  Supplementary Data 1

Genes (42): TMT1B, SLITRK5, LNPEP, SPHK1, CRTAP, USP37, KRT2, MSANTD2, ORC6, CDK11B, EYA2, CAMK4, ACKR3, STRC, ZNF570, MID2, SDS, TFPI2, ZNF324, MXRA5, RPRD1B, WRN, PRUNE1, PINK1, ATP10D, DUOXA2, ADNP2, ADM5, ZNF530, TBC1D5, ESCO2, S100B, GRK4, ZNF397, HTRA1, LNX2, MXD3, BTBD9, KLRC1, GNG2, IKZF5, FCHSD2
Column: 41392_2023_1511_MOESM2_ESM.xlsx-E6b_Regulatory_unit_top_genes-Unnamed_2175
Caption: to various clusters using well-established sets of marker genes (Fig. 3c and Supplementary Data **1**)  Supplementary Data 1

Genes (39): S100PBP, USF3, TMEM216, KCNH3, FARS2, TTC7B, LGI4, CDKL1, RABL2A, TMEM178A, TIGD4, MATCAP2, RMND5A, E2F5, ANKDD1B, ENTPD8, TF, NUMBL, ADM2, METTL2B, CFAP418, CCDC86, RORB, C8orf34, SLC7A11, CIITA, TAL2, ZMAT1, NKX3-1, PPP2R2B, C2orf81, WDR47, DIRAS1, POMT2, DSEL, ZNF676, TMCO5A, NCBP1, C9orf40
Column: 41392_2023_1511_MOESM2_ESM.xlsx-E6b_Regulatory_unit_top_genes-Unnamed_2176
Caption: to various clusters using well-established sets of marker genes (Fig. 3c and Supplementary Data **1**)  Supplementary Data 1

Genes (42): CACNB3, C6orf141, DUSP19, FOXN4, SUN3, CXCL8, IL6, IL17RE, TMEM52B, NELL2, IFFO2, KIAA0040, GP2, FAT4, UCHL1, HIC2, CALCA, ZNF783, VPS50, ITPKA, LOXL2, OAZ3, DZIP1L, SCARA5, ERBB4, SMOC2, PCDH12, MRGBP, PARPBP, SLC10A3, CERS2, SFRP2, PLA2G7, CKMT2, MTX3, ELN, CDKN1A, CDIPT, KCNA5, PDXP, RBM38, SDS
Column: 41392_2023_1511_MOESM2_ESM.xlsx-E6b_Regulatory_unit_top_genes-Unnamed_2177
Caption: to various clusters using well-established sets of marker genes (Fig. 3c and Supplementary Data **1**)  Supplementary Data 1

Genes (42): PIK3R6, RTL8B, FKBP7, GSG1L, SNCAIP, GPR143, MAML3, ENTPD5, CRNKL1, TRAF6, CHEK2, RIPOR1, CLUL1, TMEM181, VSTM4, OPHN1, CALHM6, AP4E1, RBP5, SEC31B, TBC1D3G, TSSK3, WBP2NL, NEURL1, CNBD2, MX2, PPP2R2B, RAB3C, COG2, ZNF577, SLC66A1, CMBL, ZGLP1, FAM178B, ULK2, CPXM2, ADCY4, MT1M, HDAC3, THAP10, RNF223, ATAD3C
Column: 41392_2023_1511_MOESM2_ESM.xlsx-E6b_Regulatory_unit_top_genes-Unnamed_2178
Caption: to various clusters using well-established sets of marker genes (Fig. 3c and Supplementary Data **1**)  Supplementary Data 1

Genes (38): ZNF700, FATE1, CPE, PRB2, CALCA, GRID1, FOSB, C6orf52, ATF3, FMO1, KRT16, RARRES1, QDPR, EEF1G, PRRT2, MUCL1, TLDC2, ASTL, PIP, SLC6A16, SPDYA, ADH1B, MT1A, FOXE1, TPRG1, BPIFB2, GNG7, C10orf90, NOTCH4, KDELR3, ZNF485, GATA1, KYAT1, SMG6, ODAM, ADGRE1, CD19, MGARP
Column: 41392_2023_1511_MOESM2_ESM.xlsx-E6b_Regulatory_unit_top_genes-Unnamed_2179
Caption: to various clusters using well-established sets of marker genes (Fig. 3c and Supplementary Data **1**)  Supplementary Data 1

Genes (39): LDHC, LIMCH1, UBQLN2, ESF1, CNTROB, ABRAXAS1, TFEB, PRDM15, LAG3, PAK1IP1, SPRR1A, NUSAP1, ITIH1, BRD8, GLE1, TRMT10A, PAOX, ZNF454, C12orf60, TCF7, COL18A1, TTLL1, ANGPT1, ZNF547, C7, CLK2, NFATC2, CUL1, C4orf36, SIAH3, OLFML3, MED27, SPC24, TCEANC2, SETD2, DDIT3, IGSF22, PBX4, PRC1
Column: 41392_2023_1511_MOESM2_ESM.xlsx-E6b_Regulatory_unit_top_genes-Unnamed_2180
Caption: to various clusters using well-established sets of marker genes (Fig. 3c and Supplementary Data **1**)  Supplementary Data 1

Genes (38): SCN9A, AUNIP, MED27, RAD51, PCYT1B, CEACAM21, FOXI1, ANLN, ZNF391, TIMELESS, KCNN3, LHFPL7, ZFP62, GPRASP3, ZNF548, CITED2, MMS19, PON3, SKA3, MCM7, PAFAH2, MT1G, MT1F, SMPDL3B, DNAL1, IL23A, SFMBT2, FUOM, CHST4, CCDC66, COL13A1, ETV7, CLEC7A, DROSHA, IL33R, ACTR3C, TCF7, CDC42EP4
Column: 41392_2023_1511_MOESM2_ESM.xlsx-E6b_Regulatory_unit_top_genes-Unnamed_2181
Caption: to various clusters using well-established sets of marker genes (Fig. 3c and Supplementary Data **1**)  Supplementary Data 1

Genes (40): SCN9A, ARG1, FRMD5, ALDH1A2, CLEC2B, SPSB2, MCOLN3, CHDH, USP11, CIC, ZSCAN16, CYTH4, PFKFB3, TIMP1, LEF1, RNFT2, HEY2, GPN2, PROCR, EPB41L3, SLC12A5, NREP, GLYATL2, IGSF3, SOCS3, ZNF350, DNMT3A, GRID1, MT1M, PLCL2, ZBED5, UCHL5, CSF1, MT1F, XKRX, C14orf119, GTSE1, GJB1, SOD3, NCBP1
Column: 41392_2023_1511_MOESM2_ESM.xlsx-E6b_Regulatory_unit_top_genes-Unnamed_2182
Caption: to various clusters using well-established sets of marker genes (Fig. 3c and Supplementary Data **1**)  Supplementary Data 1

Genes (38): THRB, HSD11B1, NPR3, HAUS8, GDNF, GIMAP6, SLC16A6, ACP3, TNFRSF17, STAT6, ARHGAP44, DTNA, CD300E, PREP, FRY, FADD, TSHZ1, PDE6G, SOAT1, RAB12, LIFR, ANKS3, TMEM161A, PDIA5, CREM, GSX2, FBXO40, TMPRSS7, MANBA, LTBP2, CDC45, ZNF700, FMN2, TRPC6, ACTR3B, PTPN4, TDRD9, CXCL13
Column: 41392_2023_1511_MOESM2_ESM.xlsx-E6b_Regulatory_unit_top_genes-Unnamed_2183
Caption: to various clusters using well-established sets of marker genes (Fig. 3c and Supplementary Data **1**)  Supplementary Data 1

Genes (45): CST4, CXCL5, PRIMPOL, SLC6A8, PEG10, MORF4L2, PCK2, ILKAP, HPF1, NFASC, YEATS4, DTL, FST, MTHFD1, RBM28, DDB2, CETN3, SLC22A17, HMGB2, MCM5, NT5DC1, HAUS1, LRRC37A2, BOLA1, FIRRM, LTB, HIKESHI, AGPAT5, ISYNA1, CENPK, TAF1B, CD320, MCM3, USP1, CDCA7, ZWILCH, ODC1, NCAPG, DERL2, OIP5, H4C3, DSCC1, SRCIN1, FRZB, TMEM69
Column: 41392_2023_1511_MOESM2_ESM.xlsx-E6b_Regulatory_unit_top_genes-Unnamed_2184
Caption: to various clusters using well-established sets of marker genes (Fig. 3c and Supplementary Data **1**)  Supplementary Data 1

Genes (42): RUFY4, AFMID, ZNF470, CNNM4, MEN1, FOLR2, CCL20, PRAG1, ARL17B, RASSF2, ITGAM, SLC37A3, H1-2, CCDC122, CFD, BORCS5, RYR3, CXCL6, NUDT12, SIGLEC5, TRAF3IP3, LRP2BP, KCNN3, ID4, KCNA5, PAK3, GINS1, KEL, IRF5, ZNF438, IRAG1, PI4K2A, BBC3, APOE, QPCT, CPLX4, GRP, CIMAP1C, JPH4, COXFA4L2, BOC, TNRC6C
Column: 41392_2023_1511_MOESM2_ESM.xlsx-E6b_Regulatory_unit_top_genes-Unnamed_2185
Caption: to various clusters using well-established sets of marker genes (Fig. 3c and Supplementary Data **1**)  Supplementary Data 1

Genes (37): PRKAB2, TEPSIN, TRPS1, TLL1, RHOV, GIPC3, PRKCA, RNF175, PTPN22, PPP1R1A, EXOSC2, RBP5, SCARB1, TIPIN, EPHX3, FOXA3, ACVR1, CORO6, IRX1, RNF17, PTGFR, PXDN, KCNQ3, SGF29, ZNF382, SELPLG, NCDN, CPSF7, AFG2B, H2AC6, CASD1, ZNF134, CHP2, EBF4, HES5, SPRED2, ZNF737
Column: 41392_2023_1511_MOESM2_ESM.xlsx-E6b_Regulatory_unit_top_genes-Unnamed_2186
Caption: to various clusters using well-established sets of marker genes (Fig. 3c and Supplementary Data **1**)  Supplementary Data 1

Genes (43): ZBTB32, AFAP1L2, GPER1, PLK2, MXRA7, PRH2, PTBP2, SLC1A4, GIMAP2, SNX20, HECW2, MS4A1, L1TD1, VCAN, MDP1, CNOT10, TSPAN12, MYO5A, LYL1, HHEX, TAPT1, BOC, TNFRSF13B, TNFSF14, MEF2C, CACNA1D, RASGRP4, PAQR7, MSX1, ENTPD1, CDKN1A, CCDC85B, CD34, JAG2, BANK1, DNM3, NALF1, NCR3, RASGRF2, DCLRE1B, HDC, MCPH1, CCNJL
Column: 41392_2023_1511_MOESM2_ESM.xlsx-E6b_Regulatory_unit_top_genes-Unnamed_2187
Caption: to various clusters using well-established sets of marker genes (Fig. 3c and Supplementary Data **1**)  Supplementary Data 1

Genes (45): EBF4, HSPA5, ZAP70, ESPL1, COPS7A, RIMS1, NKAIN2, NREP, NUDT9, PGLYRP2, UBA3, GRAMD1B, TUBB2B, SAP30, SLC6A4, FMN2, ETHE1, KDM8, ZBTB24, FBXL13, MMP13, PTP4A3, GPD1, GIMAP5, GPX2, CA13, TRIM73, CENPF, LYPD1, SFN, SMIM43, OSGIN1, PRR27, GPR153, TRAPPC13, MAPRE2, SLC16A7, MED17, AKR1B1, CLIC5, RNF223, PELI2, MAT1A, SPP1, SCX
Column: 41392_2023_1511_MOESM2_ESM.xlsx-E6b_Regulatory_unit_top_genes-Unnamed_2188
Caption: to various clusters using well-established sets of marker genes (Fig. 3c and Supplementary Data **1**)  Supplementary Data 1

Genes (36): CCDC3, CHST7, NMT2, HSD17B2, OGN, RTN4R, PEBP4, ZNF883, DMXL1, PLN, IL19, BTN2A1, ATPSCKMT, ARHGAP31, C1orf56, IQGAP3, CRLF1, ASL, LIMD2, TUB, C18orf32, SPOCK2, ITGA4, KLRG1, ACSS1, NRIP3, S100A8, ACTN2, TLR10, HMGCS2, ZFAT, ARHGAP33, ZNF789, SYDE2, LY6G6C, ASB14
Column: 41392_2023_1511_MOESM2_ESM.xlsx-E6b_Regulatory_unit_top_genes-Unnamed_2189
Caption: to various clusters using well-established sets of marker genes (Fig. 3c and Supplementary Data **1**)  Supplementary Data 1

Genes (36): CERS5, PIGW, CDH7, ADM, RMND1, TMEM132A, KCNK7, CGAS, TBC1D30, ZNF596, TNXB, MTF1, CHST15, ELMO2, ZNF683, VSTM4, FN3KRP, WRN, PLOD1, SLC4A1, CCNE1, EIF4E3, CLEC4F, MEF2B, AIPL1, PENK, NPIPB5, MTFR2, ZNF134, POSTN, CCK, MIB2, ALPL, DCLRE1A, SPATA7, SLFN13
Column: 41392_2023_1511_MOESM2_ESM.xlsx-E6b_Regulatory_unit_top_genes-Unnamed_2190
Caption: to various clusters using well-established sets of marker genes (Fig. 3c and Supplementary Data **1**)  Supplementary Data 1

Genes (42): PLXNC1, SH2D1A, YEATS2, PRPF4, TOP2A, LTB, C8B, CALCA, LAMA2, RNF125, CHI3L2, THNSL1, LUM, ECM2, BTG2, PPFIA3, CLEC12A, CABLES1, AEBP1, C1orf216, AVIL, UMPS, MTFR2, SH3BP1, MS4A2, KPNA2, RTL8C, HS3ST2, TAF1A, RASSF2, INKA2, XRCC4, TMEM170B, ZNF608, F8A3, ZNF771, SUPT16H, CCNB2, IRF5, LRRC37A3, KYAT3, TMEM222
Column: 41392_2023_1511_MOESM2_ESM.xlsx-E6b_Regulatory_unit_top_genes-Unnamed_2191
Caption: to various clusters using well-established sets of marker genes (Fig. 3c and Supplementary Data **1**)  Supplementary Data 1

Genes (43): DHRS12, ZSCAN5A, STK32A, WNT2B, ZNF304, TAC3, PHRF1, EXOC3L1, COQ10A, LRRC17, EPHA1, FCHSD1, USP39, DCDC2, EGFL6, BRCC3, KRT27, SLC2A9, EFNB2, CLEC4D, RAC2, TMEM233, KRT1, CD2, TBKBP1, LY6G6C, DLL3, SLC5A7, FST, SEC14L3, ACOT1, CBS, PRSS21, RFXANK, SELP, SFTPB, GGT5, CYSLTR1, SLAMF7, ILK, UBOX5, NUDT11, UTF1
Column: 41392_2023_1511_MOESM2_ESM.xlsx-E6b_Regulatory_unit_top_genes-Unnamed_2192
Caption: to various clusters using well-established sets of marker genes (Fig. 3c and Supplementary Data **1**)  Supplementary Data 1

Genes (31): AKR1B10, ANKRD61, MYT1L, SAP30, PRKD1, ZFP36L2, GPR68, FAM24B, RBP5, NDUFA9, HAS3, CSMD1, CLCA4, FKBP1C, PSTPIP1, IL7, CXCL6, RND1, KLRC2, PAQR7, EDNRA, IRS4, ZNF133, CFAP61, UBQLN4, BABAM2, SHH, C8orf34, MYO1G, IKZF1, TNFRSF11A
Column: 41392_2023_1511_MOESM2_ESM.xlsx-E6b_Regulatory_unit_top_genes-Unnamed_2193
Caption: to various clusters using well-established sets of marker genes (Fig. 3c and Supplementary Data **1**)  Supplementary Data 1

Genes (43): KISS1, RBM12B, KCTD7, ASTL, MAP3K1, RGCC, MIMS1, RAP2A, ABLIM3, MAP3K12, KDM5D, RIMBP2, PHETA2, SLC68A1, HCAR2, USP9Y, ZBTB9, ZBTB34, ADCY1, SCML4, ZNF7, MTNAP1, GZMB, EFNA3, CDH23, FER, SMARCA1, RFTN2, RASGRP1, EDAR, NAB2, FGF13, LY6H, HOXB3, KRT16, SESN3, MAN2A1, SLC2A9, SCAF8, ICAM1, MAP1LC3B2, IMPACT, LRP4
Column: 41392_2023_1511_MOESM2_ESM.xlsx-E6b_Regulatory_unit_top_genes-Unnamed_2194
Caption: to various clusters using well-established sets of marker genes (Fig. 3c and Supplementary Data **1**)  Supplementary Data 1

Genes (37): SESN3, GJA1, STATH, RCC1L, SLITRK5, FDCSP, KIF1B, TNC, TCL1B, TRIP4, CFH, XKR9, SIRT4, C1QTNF1, HSPB2, COL6A3, LAMC1, DHRS2, MT1X, EDEM3, CRLF1, DLX5, COL6A2, ST7, SMTN, PIK3R6, FBN1, CALHM6, MSX2, TMPRSS5, EVC, NTRK3, FGF12, GATM, SLC5A10, DYNC1I1, GOLGA8Q
Column: 41392_2023_1511_MOESM2_ESM.xlsx-E6b_Regulatory_unit_top_genes-Unnamed_2195
Caption: to various clusters using well-established sets of marker genes (Fig. 3c and Supplementary Data **1**)  Supplementary Data 1

Genes (36): PLA1A, SSH1, CX3CR1, NLRP6, ARL4C, GPX3, SKA2, MMP13, TF, VCAM1, TMEM184C, NPB, GLA, CDK19, TRAF6, PF4, RGMA, NR1H3, PDE6G, FANCG, CAVIN4, TEKT3, KCTD4, CRISPLD2, DTWD1, TRAIP, PLK3, COQ3, HSD11B1, NME1-NME2, FXYD2, FHIP1A, KRT4, GABRD, PLA2G2C, CHRND
Column: 41392_2023_1511_MOESM2_ESM.xlsx-E6b_Regulatory_unit_top_genes-Unnamed_2196
Caption: to various clusters using well-established sets of marker genes (Fig. 3c and Supplementary Data **1**)  Supplementary Data 1

Genes (42): DYSF, ALAD, EPHB3, BNIPL, LUZP2, SERPINB9, HTN3, THAP12, WDR89, PHGR1, SCN7A, GLCE, NLGN4Y, TAF1A, KRI1, NXPE2, ZNF566, GMPR, GSE1, SPTY2D1, ATP8A1, GTF3C1, ZNF283, SLC12A8, ARFGEF1, MUC7, DIRAS1, ERAP1, AJUBA, C10orf90, GTSF1, SERTAD4, FAN1, ZNG1F, ABHD8, PTPN4, CHM, RETN, OTULIN, PDGFRA, CNTN4, TUBGCP6
Column: 41392_2023_1511_MOESM2_ESM.xlsx-E6b_Regulatory_unit_top_genes-Unnamed_2197
Caption: to various clusters using well-established sets of marker genes (Fig. 3c and Supplementary Data **1**)  Supplementary Data 1

Genes (39): DUSP2, LIPT1, UBA2, PDE7B, NAPB, RALA, PICK1, PEX19, FANCM, HAUS3, ZNF675, TNFRSF17, HIRA, OARD1, SUPT7L, GDAP1, ST18, OOEP, LRRC69, ATP9B, P2RY1, SFSWAP, PLAT, RGS18, SNURF, PLA2G15, PLTP, SCAF4, MS4A14, ADAMTSL3, FBXO46, SLC39A13, HSD17B7, ATP6V1C2, CASP9, SIRPG, GCDH, GBGT1, PARP2
Column: 41392_2023_1511_MOESM2_ESM.xlsx-E6b_Regulatory_unit_top_genes-Unnamed_2198
Caption: to various clusters using well-established sets of marker genes (Fig. 3c and Supplementary Data **1**)  Supplementary Data 1

Genes (45): EDN3, TRIM52, HBS1L, IL1A, ANKRD49, EFCC1, TRAPPC11, TOP3B, ZBTB46, BKGD, ORC3, HEATR3, OXSR1, ZMYM3, ALKBH8, TMCO5A, CLCN6, MYH7B, BRD9, ZNF107, KLHL26, GLTPD2, SPIRE2, IGSF21, SLC35F2, TNNI3, SLC3A1, HS3ST3B1, PGS1, LIG4, ZNF266, DOLPP1, TNFRSF10B, FAM229A, MAP3K10, DNAJC27, SLC18B1, AMPD2, KLHL12, HAUS8, CHRNA3, PGAP1, LIMD2, ZXDB, DBR1
Column: 41392_2023_1511_MOESM2_ESM.xlsx-E6b_Regulatory_unit_top_genes-Unnamed_2199
Caption: to various clusters using well-established sets of marker genes (Fig. 3c and Supplementary Data **1**)  Supplementary Data 1

Genes (39): CD101, DLC1, CCL15, HID1, RAB11FIP5, MAMSTR, SELP, GXYLT2, PI16, CDKN1A, SLCO4A1, ADH1B, CCDC110, SPHK1, ITGA10, ZNF394, ATOSB, SCN4A, RGL3, ARHGAP33, SLITRK5, CLCNKB, CTSV, SHH, CSF2RB, HTRA3, HOXB3, TNK1, QPRT, SRD5A3, SPINT1, DIPK1B, GALNT16, PLK2, PCDH19, FAM216A, CHN2, ZDHHC6, CEBPE
Column: 41392_2023_1511_MOESM2_ESM.xlsx-E6b_Regulatory_unit_top_genes-Unnamed_2200
Caption: to various clusters using well-established sets of marker genes (Fig. 3c and Supplementary Data **1**)  Supplementary Data 1

Genes (35): ZNF558, GPR20, PRMT9, IGSF1, NUCLEOLIN, TNNC2, ALKBH2, NUP37, SACK1E, XYLT2, CD1B, ZNF230, ZNF852, KICS2, VPS33B, DCLRE1A, TBL3, H1-4, ABCC9, RIF1, NPR1, FBXO17, CNTNAP1, FAAH2, BCDIN3D, ALG2, GABPB1, ZNF518B, CCT6B, ADAD2, SLC4A10, SLC10A2, APEX2, ANKK1, BCKDK
Column: 41392_2023_1511_MOESM2_ESM.xlsx-E6b_Regulatory_unit_top_genes-Unnamed_2201
Caption: to various clusters using well-established sets of marker genes (Fig. 3c and Supplementary Data **1**)  Supplementary Data 1

Genes (34): ATP6V0D2, PECR, PRDM11, ARL6IP1, RECK, CEACAM6, LRRIQ3, H4C16, TNNI3, DNAJC12, SLC28A2, RPRD1B, PKIB, BGN, RMDN2, KPNA2, SUV39H2, CDKN1C, THNSL2, SLC35G3, INHBB, LUM, SPP1, ZXDB, RAB6B, KIF20B, TENM1, LPO, NOS3, DUOXA2, TBC1D22B, CDR2L, SNCAIP, CIMIP5
Column: 41392_2023_1511_MOESM2_ESM.xlsx-E6b_Regulatory_unit_top_genes-Unnamed_2202
Caption: to various clusters using well-established sets of marker genes (Fig. 3c and Supplementary Data **1**)  Supplementary Data 1

Genes (41): GPR183, GMIP, GIMAP2, PRF1, TBXAS1, SPOCK2, SYT15, CCM2L, SLC9A6, CA8, LRMDA, CSF3, RCN3, DNAH14, ARHGEF15, KATNAL1, CLK2, MTFR2, ZSWIM6, PEX6, UBE2W, SCARA3, RGS2, GSDME, ST3GAL2, GJB7, CORO7, PCOLCE, WDFY2, POMT1, SCN3B, NCBP1, E2F4, CCDC157, ANKRD44, APH1B, PCBD2, NEDD9, SLC28A2, PGAM2, CDH18
Column: 41392_2023_1511_MOESM2_ESM.xlsx-E6b_Regulatory_unit_top_genes-Unnamed_2203
Caption: to various clusters using well-established sets of marker genes (Fig. 3c and Supplementary Data **1**)  Supplementary Data 1

Genes (39): TF, TFIP11, SLC22A15, DLGAP5, LPCAT1, GPX2, PCNX3, POU2F2, PTCH2, ICAM3, SLC25A51, GSTA3, ORC5, CYTIP, LIMD2, SLC7A4, OPCML, CTNS, ZNF200, ATP6V1B1, MTA3, PRR5L, TSC22D3, PIP4K2B, RBM20, HES1, MSLN, FOXK2, IGFBP6, NEDD8-MDP1, STX18, AARS1, AGBL3, GNG7, TXNRD3, ULK3, LINS1, OGN, ATOH8
Column: 41392_2023_1511_MOESM2_ESM.xlsx-E6b_Regulatory_unit_top_genes-Unnamed_2204
Caption: to various clusters using well-established sets of marker genes (Fig. 3c and Supplementary Data **1**)  Supplementary Data 1

Genes (44): ABI3BP, PPP2R2B, HLF, PRB1, WDR44, CDK15, FRAS1, CLSTN3, SYDE1, LTBP2, HAMP, RAB23, TCF12, PLEK2, HMCN1, SLC6A6, SYNPO2, CD247, PODN, CRAT, VSIG10, DHFR2, CCL8, ADH4, SVEP1, SGCD, SOX9, GMNN, MGP, BDNF, FILIP1L, ITGA6, GRIA1, FIBIN, CEP85, MAP3K7CL, ZSCAN32, PENK, TRIM31, RNF216, TMSB15B, CSRP2, CA8, OGN
Column: 41392_2023_1511_MOESM2_ESM.xlsx-E6b_Regulatory_unit_top_genes-Unnamed_2205
Caption: to various clusters using well-established sets of marker genes (Fig. 3c and Supplementary Data **1**)  Supplementary Data 1

Genes (37): GSN, HSPA6, HEY1, FZD2, ABCB1, PTGDS, IQUB, RGN, TASP1, ADAM19, ZMYND15, OGFOD2, CSRP2, SLC25A35, NFAM1, LRRC34, XKR7, ADH6, KIAA1958, CHML, ONECUT3, LMAN2, TCF21, DLX5, LTB4R, MORC4, STAC2, CDH7, OSCP1, CHRM1, COPS2, GREM2, CHODL, RGMA, CCDC175, SLC35F3, CXCL12
Column: 41392_2023_1511_MOESM2_ESM.xlsx-E6b_Regulatory_unit_top_genes-Unnamed_2206
Caption: to various clusters using well-established sets of marker genes (Fig. 3c and Supplementary Data **1**)  Supplementary Data 1

Genes (37): DOC2A, MS4A2, KCNJ14, NEK4, PDIA5, TEKT4, NFXL1, ERCC8, CEP76, TNNT1, DCLRE1B, ZNF93, RTN4IP1, ZMYND19, MAP3K7CL, ICE2, CEP120, SCN7A, NPAS1, FKRP, CCDC171, CASKIN2, LMNTD1, ZDBF2, DCAF17, NME6, ZNF439, MMAB, C14orf39, ABCA6, SDK2, PLK2, NREP, USP31, SMPDL3A, NEB, PCNT
Column: 41392_2023_1511_MOESM2_ESM.xlsx-E6b_Regulatory_unit_top_genes-Unnamed_2207
Caption: to various clusters using well-established sets of marker genes (Fig. 3c and Supplementary Data **1**)  Supplementary Data 1

Genes (38): NGRN, ZSWIM7, SIRPD, FAM216A, SNTG2, TRIO, DPP4, PINX1, POMC, WDR36, MOGAT1, KCNJ1, NXPE4, CRY2, SLC12A5, IL17B, SYK, TLR3, EZH1, ZNF507, RRP1B, EFEMP2, SLC16A10, COX19, KLRD1, FAM89A, SYNE4, ZSWIM4, CR1, SLA2, KIF17, ARX, GSTM3, CCL4L1, TEX2, ANP32E, SCML4, RAD17
Column: 41392_2023_1511_MOESM2_ESM.xlsx-E6b_Regulatory_unit_top_genes-Unnamed_2208
Caption: to various clusters using well-established sets of marker genes (Fig. 3c and Supplementary Data **1**)  Supplementary Data 1

Genes (39): INPP4A, PCDHB16, OGN, STPG1, PTPN20, CALD1, C10orf105, MMRN1, APCDD1, GIMAP2, HHAT, PIK3R6, LMNTD2, PDE6G, CDR2L, PDE5A, CTCFL, PELI3, PLN, CCL2, CD302, XXYLT1, C1orf56, AIM2, GLT1D1, GATA2, ZEB1, AP3M2, PSTPIP1, CEACAM7, NR5A2, RHEX, MMP10, TNFRSF11B, ASB9, IFFO1, GSTM5, LMNTD1, PLEKHA1
Column: 41392_2023_1511_MOESM2_ESM.xlsx-E6b_Regulatory_unit_top_genes-Unnamed_2209
Caption: to various clusters using well-established sets of marker genes (Fig. 3c and Supplementary Data **1**)  Supplementary Data 1

Genes (35): FGD3, PEX11G, MIDEAS, ASB14, NPB, STRA6, ZNF763, PAPOLG, PEX5L, PNMA2, PRMT2, CLK2, SNX12, MT1G, ZDHHC2, IL23R, NUP35, SWT1, RBSN, ZNF525, IL19, RPS6KL1, MSRA, SCAMP5, HSPA6, CDC42EP2, REPS2, SACK1E, TADA2A, ZNF831, PDGFRL, TCTA, MPPED1, DLG2, BAK1
Column: 41392_2023_1511_MOESM2_ESM.xlsx-E6b_Regulatory_unit_top_genes-Unnamed_2210
Caption: to various clusters using well-established sets of marker genes (Fig. 3c and Supplementary Data **1**)  Supplementary Data 1

Genes (39): TUSC3, PCED1A, NALCN, SCNN1B, PTPRS, NR6A1, GAL3ST4, FAM181A, HEXIM1, INO80B, CA3, SPAG5, PRLR, GPR63, STIMATE, TET3, TNPO2, CALML4, LRRC42, CLNK, GSPT2, WBP2NL, MIA, FAM76A, LGMN, COQ6, MYBPH, MCM2, B4GALT1, TLK1, DIAPH2, MDM4, PER2, SYNC, CBX6, ARHGEF9, GID4, UGT1A6, VCAM1
Column: 41392_2023_1511_MOESM2_ESM.xlsx-E6b_Regulatory_unit_top_genes-Unnamed_2211
Caption: to various clusters using well-established sets of marker genes (Fig. 3c and Supplementary Data **1**)  Supplementary Data 1

Genes (41): ELOVL7, KLF10, PKP1, PEG10, RGL4, SCN2B, LMO3, PITPNB, CHN2, PANK1, PTGFR, TRPM7, ZNF543, FCER2, GPR18, RGS7BP, TBC1D23, DCAF4L1, NEURL2, BBOX1, CSGALNACT1, COL4A5, NGFR, NUFIP1, NDUFAF5, SIRT5, C12orf60, ANO5, MBD3L1, B3GAT1, UBL4A, OASL, AVIL, ZNF710, TNFSF15, ACKR3, BNC2, NOTCH1, HOXC5, CSPG4, WRN
Column: 41392_2023_1511_MOESM2_ESM.xlsx-E6b_Regulatory_unit_top_genes-Unnamed_2212
Caption: to various clusters using well-established sets of marker genes (Fig. 3c and Supplementary Data **1**)  Supplementary Data 1

Paper: PMC10256976 (part 41 of 42)
